Paper: PMC5645500
Gene lists read by software from the paper's tables and supplementary files (Rummagene). Names were converted to human gene symbols, whatever the organism studied; row order is not kept.

Column: fgene-08-00146.nxml--Candidate_gene
Caption: Table **3**  Summary of findings on candidate gene studies in swine melanoma modelsCell cycleCDKN2ACDK4PigmentationMC1RMITFKITProliferationBRAFTelomere biologyTERTEndogenous retroviruses
Genes (7): CDK4, TERT, MC1R, MITF, BRAF, KIT, CDKN2A
